Source: Rummagene, which extracts columns of genes from supplementary tables. Genes are given as human symbols even where the study used another organism, and not in the table's order.

Genes (17): ATM, DCAF1, DCLRE1C, DNTT, HMGB1, HMGB2, LIG1, LIG3, LIG4, NHEJ1, PAXX, PRKDC, RAG1, RAG2, XRCC4, XRCC5, XRCC6
Column: pone.0174699.s007.xlsx-Sheet1-Unnamed_0
Caption: and methylation status of other genes relevant to V(D)J recombination and non-homologous end joining (**S5 Table**)  Expression and methylation status of genes relevant to V(D)J recombination and non-homologous end joining.For each gene, the statistical significance of differential expression and differential methylation between reMAITs and immature T cells is shown. Note that RAGs and DNTT were the only genes that showed differential expression concomitant with differential methylation. Not significant: limma, P > 0.05.(XLSX)  Click here for additional data file

Genes (7): DPP4, FAS, IL18R1, KLRB1, PTPRC, RORC, ZBTB16
Column: pone.0174699.s004.xlsx-Sheet1-Unnamed_0
Caption: the hallmarks for MAITs such as FAS, KLRB1 (CD161), and ZBTB16 (PLZF) (Fig 2; **S2 Table**)  Normalized expression levels of MAIT cell marker genes.Differentially expressed genes (limma, P < 0.05) between reMAITs and immature T cells are marked by "yes".(XLSX)  Click here for additional data file

Genes (28): CCDC8, CCR9, CPSF2, CXCR4, FAS, IFI27, IFI44, IFI44L, IFIT1, IFIT3, IFITM3, ISG15, ITGB2, MX2, NMI, PPP1R1C, PTK2, RGS13, RSAD2, SAMD9L, SEMA3D, SLPI, SNTG2, SPP1, STON2, TAPT1, TLR4, TRIM22
Column: pone.0174699.s006.xlsx-b-Unnamed_0
Caption: gene expression was attributed, at least in part, to differential miRNA expression (Fig 3b; **S4 Table**)  Differentially expressed miRNAs and their target genes.(a) Differentially expressed miRNAs between reMAITs and immature T cells (limma, P < 0.05). The target information obtained from the miRWalk database for each miRNA is described. (b) Differentially expressed genes targeted by differentially expressed miRNAs between reMAITs and immature T cells (limma, P < 0.05).(XLSX)  Click here for additional data file

Paper: PMC5367832
